Paper: PMC7698422
Gene lists read by software from the paper's tables and supplementary files (Rummagene). Names were converted to human gene symbols, whatever the organism studied; row order is not kept.

Column: materials-13-05187.nxml--Gene_Symbol
Caption: majority of the 37 common proteins were present in both collagen membrane and matrix (**Table 1**)  The 37 proteins identified in all lots of collagen membranes and matricesACTBANXA1ANXA5BGNCOL3A1COL5A1COL1A2COL5A2COL5A3COL1A1COL2A1COL4A2COL6A1COL6A2COL6A3COL7A1COL11A2COL16A1COL22A1DCNFASNHBBHIST1H2ACHIST1H2BDno symbol for pigIGFN1LUMMFAP4OGNMYH10PRELPRTL9ALBLOC100302368TUBA1BTUBBVIM
Genes (35): ACTB, ALB, ANXA1, ANXA5, BGN, COL11A2, COL16A1, COL1A1, COL1A2, COL22A1, COL2A1, COL3A1, COL4A2, COL5A1, COL5A2, COL5A3, COL6A1, COL6A2, COL6A3, COL7A1, DCN, FASN, H2AC6, H2BC5, HBB, IGFN1, LUM, MFAP4, MYH10, OGN, PRELP, RTL9, TUBA1B, TUBB, VIM
